Paper: PMC9129094
Gene lists read by software from the paper's tables and supplementary files (Rummagene). Names were converted to human gene symbols, whatever the organism studied; row order is not kept.

Column: Table2.XLSX-Sheet1-Gene
Caption: Click here for additional data file
Genes (124): ITGB2, KLRF1, BTN3A1, TBXAS1, DNAJC5, EIF4B, TNFAIP2, LEPROT, FAM133B, PILRA, RBBP6, CNOT8, PTPN4, SLC17A5, RPL23A, TRAF1, PRORP, UBE4A, CERKL, SACM1L, DAZAP1, MKLN1, CD6, EEA1, SELENOW, TBC1D7, SCAPER, RPS19, ULK1, PLCB2, CD44, PHKB, CHD7, BANK1, ZBTB16, ZNF217, MS4A1, ZNF718, DGLUCY, BCL11A, RRP7A, CALM1, ZNF622, JMJD1C, NBPF14, SWAP70, MAP4K4, ZNF655, ARID1B, ATP8B1, H2AC6, ANKRD49, ZDHHC21, CEP85L, SON, USP9Y, ZNF33A, ACAP1, ZSWIM6, RPS6KA4, SNX29, CD163, ZZEF1, PRKD3, PRDM2, TGFBI, PPP3CC, SRSF2, ARHGDIB, RICTOR, TUT4, CCNT2, IL6ST, SLC6A13, OGFRL1, ATXN7, PARVG, IQGAP2, ANKRD26, CTSA, ANKRD11, NHSL1, KDM5D, ANXA1, ASCC3, SUPT20H, TACSTD2, NINJ1, PPIG, SUSD3, RASSF4, PPM1K, PRKCSH, PSMB6, H3-3B, LARP4B, PRKCB, MAVS, SETD1A, RGPD2, TCIRG1, SLA, KLF12, SLC12A9, PTBP3, ATOSA, UVSSA, SAMHD1, FNDC3A, SRGAP2B, MIA2, BICD1, PRKX, RAD21, ZNF431, ATP9B, RERE, GLYR1, ILF3, CLEC4E, DOCK2, PHF20L1, IKBKB, PRPF8

Column: Table1.XLSX-Sheet1-Gene_A
Caption: Click here for additional data file
Genes (17): PVR, PLXNB2, PLXNB1, JAG1, EGFR, SPP1, CD74, HLA-C, COPA, CXCL12, HLA-DPB1, CD44, NTRK1, CD2, SIRPA, DLL1, FAM3C

Column: Table1.XLSX-Sheet1-Gene_B
Caption: Click here for additional data file
Genes (14): CD58, CLEC2D, CD44, NRG1, NOTCH2, APP, FGFR2, CD47, FAM3C, SORT1, COPA, CD96, SEMA4D, CXCR4
